Source: Rummagene, which extracts columns of genes from supplementary tables. Genes are given as human symbols even where the study used another organism, and not in the table's order.

Genes (1893): A1CF A2M ABCA1 ABCC2 ABHD16A ABI3 ABL2 ABR ACBD3 ACD ACE ACE2 ACP1 ACTA1 ACTB ACTC1 ACVRL1 ADA ADA2 ADAM10 ADAM12 ADAM15 ADAM17 ADAM19 ADAM23 ADAM9 ADAR AFAP1 AFP AGR2 AHNAK AHR AIM2 AIMP1 AIP AKAP1 AKAP12 AKAP13 AKAP4 AKAP5 AKAP8 AKAP9 AKT1 AKT2 AKT3 AKTIP ALDH2 ALDOA ALDOB ALK ALOX12 ALOX5 ALOX5AP ALPL ALS2 AMBP AMD1 AMFR AMH ANGPTL3 ANKRA2 ANKRD11 ANKRD2 AP1G1 AP3D1 APBA1 APBB1IP APCS APEX1 APOA1 APOB APOBEC1 APOC3 APOE APP APPL1 ARF1 ARF3 ARF4 ARF5 ARF6 ARFIP2 ARHGAP24 ARHGAP26 ARHGAP31 ARHGAP32 ARHGAP35 ARHGAP4 ARHGAP5 ARHGEF12 ARHGEF2 ARHGEF25 ARHGEF7 ARID1A ARID2 ARID3A ARL5A ARL6 ARL6IP1 ARL6IP5 ARNT ARPC2 ARPC3 ARPC5 ARVCF ASAP1 ASGR1 ASGR2 ASH2L ATF7IP ATG7 ATM ATP1A1 ATP1A2 ATP1B1 ATP2B4 ATP6V0C ATP7A ATP7B ATR ATRX AXL AZGP1 BACE1 BAD BAG1 BAG2 BAIAP2 BANK1 BANP BARX2 BATF BAZ1B BCAN BCAP31 BCAR3 BCL11A BCL2 BCL2A1 BCR BDNF BHLHA15 BIN1 BIRC2 BIRC3 BLK BLM BLNK BMAL1 BMF BMP1 BMP15 BMP2 BMP4 BMP6 BMP7 BMPR1A BMPR1B BMX BNIP3 BOK BRMS1 BSG BST2 BTG1 BTG2 BUB1B BUB3 C1QBP C2 C3 C4A C5 C5AR1 C5AR2 C7 CABIN1 CAD CALCOCO1 CALCOCO2 CAMK1G CAMP CAMTA2 CAND1 CARD11 CARD14 CARD19 CARM1 CASK CASP8AP2 CBFA2T2 CBFA2T3 CBLC CBS CCKBR CCL13 CCL17 CCL2 CCL3 CCL3L1 CCL5 CCL7 CCN2 CCN4 CCNB1IP1 CCR1 CCR2 CCR3 CCR5 CCR6 CD14 CD151 CD163 CD19 CD2 CD209 CD22 CD28 CD2AP CD2BP2 CD34 CD36 CD37 CD38 CD4 CD44 CD47 CD48 CD5 CD53 CD55 CD58 CD59 CD63 CD69 CD72 CD74 CD79A CD79B CD80 CD81 CD82 CD86 CD99 CDC20 CDC25A CDC25B CDC25C CDC27 CDC34 CDC37 CDC42 CDC5L CDC7 CDH5 CDK11A CDK16 CDK2 CDK3 CDK4 CDK5 CDK6 CDK7 CDK8 CDK9 CDX2 CDYL CEACAM1 CEACAM6 CELF1 CELF2 CENPB CENPC CERS2 CFTR CHD1 CHI3L1 CHN1 CHP1 CHUK CIITA CILP CISH CITED1 CITED2 CITED4 CKS1B CKS2 CLCA2 CLIC1 CLIC4 CLIP1 CLK2 CLK3 CLOCK CLTC CLTCL1 CNKSR1 CNP CNR1 CNTF CNTRL COASY COIL COL16A1 COL17A1 COL1A1 COL1A2 COL4A1 COL8A1 COMMD1 COMMD6 COMT COP1 COPB1 COPS2 COPS3 COPS4 COPS5 COPS6 COPS7A CPA3 CPLX1 CR1 CR2 CREB1 CREB3L3 CREB5 CRHBP CRHR1 CRIP1 CRIPTO CRK CRP CRTC1 CRTC2 CRX CRY1 CSE1L CSF1 CSF1R CSF2RA CSF2RB CTCF CTDP1 CTLA4 CX3CL1 CXCL11 CXCL16 CXCL5 CXCR2 CXCR3 CXCR4 CXCR5 CYB5R3 CYC1 CYFIP1 CYLD CYP17A1 CYP19A1 CYP27A1 CYP27B1 CYP2C19 DAAM1 DAB1 DAB2 DACH1 DAPK1 DAPK2 DAPK3 DAPP1 DARS1 DAXX DAZ1 DAZAP2 DAZL DBP DCAF7 DCTN2 DDB1 DDB2 DDC DDIT4 DDR1 DDR2 DDX20 DDX21 DDX3X DDX5 DEDD DEK DHFR DHX15 DHX9 DICER1 DIDO1 DISC1 DLG3 DLGAP4 DLL1 DLL3 DLL4 DMAP1 DMPK DMTF1 DNAJA2 DNAJB11 DNAJB6 DNAJC14 DNAJC3 DNMT1 DNMT3A DNTTIP2 DOCK1 DOCK2 DOK1 DOK3 DRAP1 DROSHA DSC1 DSCAM DSN1 DST DTX1 DTX2 DTX3L DUSP1 DUSP10 DUSP16 DUSP19 DUSP3 DUSP4 DUSP5 DYRK1B E2F1 E2F2 E2F3 E2F4 E2F5 E2F6 E4F1 EAPP EBF1 EBI3 ECE1 ECPAS ECT2 EDEM1 EDF1 EDNRA EDNRB EEA1 EED EFEMP2 EGF EGFR EGR1 EGR3 EGR4 EID1 EID2 EIF2AK2 EIF2AK4 ELF1 ELF3 ELF4 ELP1 ELP3 EMILIN1 EMP2 ENAH ENC1 ENO1 ENPP1 ENPP2 EP300 EPAS1 EPB41 EPB41L3 EPB42 EPC1 EPS15L1 EPS8 ERAP1 ERBIN ERCC2 ERCC3 ERCC5 ERF ERG ERN1 ESM1 ESR1 ESR2 ETS1 ETS2 ETV1 ETV4 ETV5 EVL EWSR1 EXOC7 EXOSC5 EXOSC6 EYA2 EZH2 F3 F8 FADD FAF1 FANCA FANCC FANCG FARP2 FAT1 FBXO2 FBXW7 FCER2 FCGRT FDX1 FEZ1 FGF1 FGF10 FGF2 FGF22 FGF4 FGF5 FGF7 FGF8 FGF9 FGFBP1 FGFR1 FGFR2 FGFR3 FGFR4 FGL2 FGR FHIT FHL2 FHL3 FHOD1 FILIP1L FKBP1A FKBP2 FKBP3 FKBP4 FKBP5 FKBP8 FLI1 FLT1 FLT3 FLT4 FMR1 FNTA FOXC1 FOXC2 FOXF1 FOXG1 FOXM1 FOXO1 FOXO3 FOXO4 FOXP1 FOXP3 FRS2 FSHB FSHR FUBP1 FUS FUT4 G3BP2 GAB1 GAB2 GAB3 GABARAPL1 GAD2 GADD45A GAK GAS7 GATA1 GATAD2A GBF1 GC GCFC2 GCM1 GDF5 GDF6 GDF9 GDI1 GDI2 GDNF GEMIN5 GFAP GFI1 GFI1B GGA1 GGA2 GGA3 GHR GIPC1 GIT1 GLG1 GLMN GLYR1 GMFB GOLGB1 GOSR1 GPRASP2 GPSM2 GRAP2 GRB10 GRB14 GRB2 GRB7 GRIK5 GRIN2A GRIN2B GRIN2D GRIP1 GRK2 GRK3 GRK4 GRK5 GRK6 GRM2 GSPT1 GSTP1 GTF2B GTF2I GTF2IRD1 GTF3A GUCY1A2 H2AZ1 HABP2 HABP4 HAND2 HAX1 HBB HBP1 HCFC1 HDAC1 HDAC2 HDAC3 HDAC4 HDAC5 HDAC6 HDAC7 HDAC9 HERC1 HES1 HEXIM1 HEY1 HEY2 HGF HIF1A HINFP HINT1 HIP1 HIP1R HIPK1 HIPK2 HIVEP3 HK1 HK2 HK3 HLA-A HLA-B HLA-DQA1 HLA-E HLA-G HLTF HMGA2 HMGB2 HMGN1 HMMR HNF1A HNF4A HNRNPA0 HNRNPA1 HNRNPA2B1 HNRNPAB HNRNPD HNRNPL HNRNPM HNRNPR HOOK2 HOXA1 HOXA10 HOXA2 HOXA5 HOXA9 HOXB1 HOXB4 HOXC8 HOXD11 HOXD13 HOXD3 HP HRG HSD11B1 HSD11B2 HSF1 HSF2 HSF2BP HSF4 HSPA14 HSPA1A HSPA1B HSPA2 HSPA4 HSPA5 HSPA6 HSPA8 HSPA9 HSPB8 HSPBP1 HSPD1 HSPH1 HTATIP2 HTR1A HUNK HUWE1 HYOU1 ICAM1 ICOS ICOSLG ID1 ID2 ID3 IDE IER3 IFI16 IFI6 IFIH1 IFITM1 IFNA1 IFNB1 IFNG IFNGR1 IFNGR2 IFT57 IGBP1 IGFBP2 IGFBP3 IGFBP4 IGFBP5 IGFBP6 IGFBP7 IKBKB IKBKE IKBKG IL10 IL10RA IL11 IL13 IL13RA1 IL13RA2 IL15 IL15RA IL17A IL18 IL1B IL1R2 IL1RAP IL1RN IL2 IL21R IL22 IL27 IL3 IL4 IL4R IL5 IL6 IL6R IL7 IL7R IL9 IL9R ILK INCENP ING1 ING2 ING4 ING5 INPP5D INPPL1 IPO7 IPO8 IQGAP1 IQGAP2 IRAK1 IRAK2 IRAK3 IRAK4 IRF1 IRF2 IRF3 IRF4 IRF5 IRF7 IRF8 IRF9 IRS2 IRS4 ISG15 ITGA1 ITGA2 ITGA2B ITGA3 ITGA4 ITGA5 ITGA6 ITGA7 ITGAL ITGAM ITGAV ITGAX ITGB1 ITGB2 ITGB3 ITGB3BP ITGB4 ITGB5 ITGB6 ITGB7 ITGB8 ITIH4 ITK ITPR1 JAK1 JAK2 JAK3 JDP2 JUN KARS1 KAT2A KAT2B KAT7 KATNA1 KCNA5 KCNB1 KCNIP3 KCNJ4 KDELR1 KEAP1 KHDRBS3 KHSRP KIF11 KIF17 KIF1A KIF23 KIF3A KIF3C KIF4A KIFAP3 KIR2DL4 KIR3DL1 KIRREL1 KIRREL3 KLF10 KLF13 KLF2 KLF4 KLF5 KLF6 KLF7 KLKB1 KLRC1 KLRC2 KLRD1 KLRG1 KMT2A KNG1 KSR1 KSR2 L1CAM LAMA1 LAMA5 LAMB1 LAMC2 LAMP1 LAMP2 LASP1 LAT LATS1 LATS2 LAX1 LCAT LDB1 LDHA LDLR LDLRAP1 LDOC1 LIF LILRA2 LILRB1 LILRB2 LILRB4 LIMK1 LIMS1 LIN7A LIN7B LITAF LMAN1 LPIN1 LPL LRP12 LRP3 LRP6 LRP8 LRSAM1 LSM1 LSM2 LSP1 LTA LTB LTBP1 LTBP3 LTBR LY6E LYL1 MADD MAFG MAFK MAG MAGI2 MAGI3 MAL MALT1 MAML1 MAP1A MAP2 MAP3K20 MAP3K3 MAP4 MAP6 MAPK8IP1 MAPK8IP3 MAPKAPK2 MAPKAPK3 MAPKAPK5 MARCKS MARK2 MARK3 MARK4 MAST1 MAST2 MBD1 MBD2 MBD3 MBD4 MBL2 MBTPS1 MCF2 MCL1 MCM10 MCM2 MCM3 MCM4 MCM5 MCM7 MCRS1 MDC1 MDFI MDM2 MDM4 MED1 MED14 MED21 MED23 MED28 MED4 MEF2A MEF2C MEF2D MEFV MEIS1 MEPE MERTK MFAP2 MGAT3 MGAT5 MGMT MIA MIB2 MICAL1 MIF MINK1 MIP MIS12 MITF MKNK1 MLH1 MLLT1 MMP12 MMP13 MMP14 MMP16 MMP2 MMP26 MMP8 MMP9 MNDA MNX1 MOG MPDZ MPG MPRIP MRAP MRPL28 MRTFA MSH2 MSH3 MSH6 MSTN MSX1 MTA1 MTA2 MTA3 MTCP1 MTF1 MTSS1 MUC1 MUC4 MUSK MVP MX1 MYC MYF5 MYF6 MYH9 MYLK MYOD1 MYOG MYRIP N4BP2 NAB2 NACA NAMPT NANOG NARF NBR1 NCAM1 NCBP1 NCF1 NCK1 NCOR1 NCOR2 NCR3 NDC80 NDFIP2 NDRG1 NDUFA13 NDUFV1 NEDD4 NEDD4L NEDD8 NEDD9 NEFH NEFL NEK9 NET1 NEU3 NEUROD2 NFAT5 NFE2L1 NFIC NFIL3 NFKB1 NFKB2 NFKBIA NFKBIB NFKBIE NFKBIZ NFYA NFYB NFYC NGF NHERF1 NHLH2 NIF3L1 NISCH NKX2-1 NKX3-2 NLK NLRC4 NLRP1 NLRP2 NMI NMT1 NOD2 NOL3 NOLC1 NONO NOS1 NOS3 NOSIP NOTCH1 NOTCH2 NOTCH3 NOTCH4 NOX1 NPLOC4 NPPA NPPB NR0B1 NR0B2 NR1H4 NR1I2 NR2C2 NR2F1 NR3C2 NR4A1 NR4A2 NR5A2 NRF1 NRIP1 NSF NTF3 NTS NUMA1 NUMB NUP153 NUP214 NUP62 NUP98 NXF1 OAS1 OAS2 OGG1 OLFM4 OLIG2 OLR1 ONECUT1 OPN1LW OPN1MW ORC1 ORC4 ORC5 ORC6 OSBP OXTR P2RX2 P2RX7 P2RY1 P2RY2 P4HB PABPC1 PABPC4 PACS1 PAK1 PAK2 PAK3 PAK4 PAK5 PAK6 PAPPA PARD3 PARD6A PARK7 PARN PARP1 PARP2 PAWR PAX2 PAX3 PAX4 PAX5 PAX6 PAX8 PBK PBLD PBRM1 PBX1 PBX2 PCM1 PCNA PCP4 PCSK5 PCSK6 PCSK7 PDCD6 PDE3B PDE4D PDE6B PDE7A PDE9A PDGFA PDGFD PDGFRA PDGFRB PDIA3 PDLIM5 PDZK1 PEA15 PEBP1 PECAM1 PELP1 PER1 PF4 PHB2 PHC1 PHC2 PHLDA1 PIAS1 PIAS2 PIAS3 PIAS4 PICK1 PIDD1 PILRB PKIA PKIB PKN2 PLA2G4C PLAAT4 PLAC8 PLD1 PLD2 PLEKHB1 PLEKHO1 PLK1 PLK4 PLXNA1 PMAIP1 PMF1 PML PMP22 POLA1 POLDIP2 POLR2A POMC POU2AF1 POU4F1 PPARA PPARG PPM1D PPM1F PPP1CB PPP1R12A PPP1R14A PPP1R15A PPP1R7 PPP1R8 PPP2R2B PPP2R5A PPP4C PRDM1 PRDX1 PREX1 PRG2 PRKAR1A PRKAR1B PRKAR2A PRKCA PRKCB PRKCG PRMT1 PRMT2 PRMT5 PRNP PROP1 PROX1 PRPF40A PRRC2A PRRT2 PRUNE1 PSAP PSIP1 PSMA1 PSMA2 PSMA3 PSMA4 PSMA5 PSMA7 PSMB1 PSMB10 PSMB4 PSMB5 PSMB6 PSMB7 PSMB9 PSMC1 PSMC2 PSMC3 PSMC3IP PSMC4 PSMC5 PSMD1 PSMD2 PSMD3 PSMD4 PSMD8 PSME1 PSME2 PSME3 PSMG1 PSTPIP1 PTAFR PTBP1 PTEN PTGS2 PTH2R PTK2 PTMA PTPN12 PTPN13 PTPN2 PTPN5 PTPN6 PTPRC PTPRR PTPRT PTTG1IP PTX3 PUM2 PURB PYCARD PYGM PZP RABAC1 RABGEF1 RACK1 RAD23A RAD23B RAD54B RAD9A RAE1 RAG1 RAG2 RAPGEF1 RAPGEF2 RARA RARB RARG RASA1 RASGRF1 RASGRF2 RASGRP3 RASSF1 RASSF2 RBFOX1 RBL1 RBM23 RBM39 RBM4 RBM5 RBMS1 RBMX RBPMS RCC1 RCHY1 RECK REPS2 REST RET REV1 RFC1 RFX1 RFX5 RFXANK RGS12 RGS14 RGS2 RGS3 RGS7 RHAG RHEB RHOQ RIGI RIMS1 RIN1 RIN2 RIPK1 RIPK2 RIPK3 RIPK4 RIT2 RND3 RNF11 RNF111 RNF128 RNF130 RNF144B RNF4 RNF40 RNF41 RNF7 ROCK1 ROCK2 RORA ROS1 RPA1 RPA2 RPL10 RPL18 RPL23 RPL32 RPL5 RPL6 RPL7A RPL8 RPS15 RPS20 RPS25 RPS27 RPS27A RPS3 RPS3A RPS6KA1 RPS6KA5 RPS9 RPSA RRAD RRAS RRAS2 RRM2 RSF1 RTN4R RUNX1 RUNX1T1 RUNX2 RUNX3 RUVBL1 RUVBL2 RXRA RXRB RXRG RYBP RYR1 S100A1 S100A7 S100B S100P S1PR3 SAA1 SAA2 SAFB SALL4 SAP30 SAT1 SATB1 SCAP SCARB2 SCD SCNN1A SCNN1B SCNN1G SCRIB SCYL1 SEC14L2 SELE SELENOS SELP SELPLG SERP1 SERPINB13 SERPINB2 SERPINB4 SERPINB8 SERPINB9 SERPINE1 SERPINE2 SERPINF2 SERPINH1 SET SETD2 SETD7 SETDB1 SF1 SF3A1 SF3A2 SF3A3 SF3B2 SF3B4 SFTPD SGK1 SGK3 SGSM3 SGTB SH2D2A SH3BP1 SH3BP4 SH3BP5 SH3GL3 SH3GLB2 SH3KBP1 SHANK1 SHANK2 SHBG SHC2 SHC3 SHH SIAH1 SIAH2 SIT1 SIX1 SIX3 SIX4 SKAP1 SKP1 SKP2 SLAMF1 SLC11A1 SLC18A3 SLC25A3 SLC25A4 SLC25A5 SLC25A6 SLC2A1 SLC2A4 SLC39A6 SLC3A2 SLC4A1 SLC9A1 SLC9A3 SLK SMAD1 SMAD2 SMAD3 SMAD4 SMAD5 SMAD6 SMAD7 SMARCA2 SMARCA4 SMARCA5 SMARCB1 SMARCC1 SMARCC2 SMARCD1 SMARCE1 SMC1A SMC3 SMN2 SMURF1 SMURF2 SMYD3 SNAI1 SNAI2 SNAP23 SNAP25 SNAP29 SND1 SNIP1 SNRNP70 SNRPC SNRPE SNX1 SNX2 SNX5 SNX6 SNX9 SOCS1 SOCS2 SOCS3 SOCS5 SOCS7 SOD1 SORBS1 SORBS2 SORL1 SOS1 SOS2 SOX10 SOX14 SOX17 SOX2 SOX4 SOX6 SOX7 SOX9 SP1 SP100 SP2 SP3 SPAAR SPAG9 SPC25 SPDEF SPEF1 SPHK1 SPI1 SPIB SPINK1 SPINK5 SPINT2 SPN SPOP SPRED2 SPRY1 SPRY2 SPRY4 SRA1 SREBF1 SREBF2 SREK1 SRF SRPK1 SRPRA SRRM1 SRSF10 SRSF3 SRSF4 SS18L1 SSH1 SSRP1 SSTR2 SSTR3 SSTR5 SSX2 ST6GAL1 STAM STAM2 STAMBP STARD13 STAT1 STAT2 STAT3 STAT4 STAT5A STAT5B STAT6 STK11 STK26 STK39 STK4 STMN2 STRAP STRBP STUB1 STXBP2 STXBP3 SUFU SUMO3 SUPT16H SUPT7L SUZ12 SWAP70 SYCP3 SYNCRIP SYNE2 SYNJ1 SYNJ2BP SYP SYTL1 SYTL4 SYVN1 TAB1 TAB2 TAB3 TACC3 TAF1 TAF3 TAF5 TAF6 TAF9B TAL1 TANK TAOK2 TAOK3 TAX1BP1 TBK1 TBL1X TBP TBR1 TBX2 TBX21 TBX4 TBX5 TBXA2R TCEAL1 TCF12 TCF3 TCF4 TCP1 TDG TDP2 TEAD1 TEC TEK TERF1 TERT TFAP2B TFAP4 TFCP2 TFE3 TFEC TFF3 TFG TFIP11 TFPI TFPI2 TGFA TGFBRAP1 TGM1 TGM2 TGOLN2 THRAP3 TIE1 TIFA TIMM44 TIMP1 TIMP2 TIMP3 TINAGL1 TJP1 TK1 TLE1 TLK1 TLR2 TLR3 TLR4 TLR9 TMED2 TMF1 TMPRSS2 TNF TNFRSF1A TNFRSF1B TNK2 TNPO2 TOLLIP TOM1 TOMM20 TOMM34 TOP1 TOP3B TOPBP1 TOPORS TP53AIP1 TP53BP2 TP53RK TPD52L1 TPH1 TPM3 TPR TPSD1 TPT1 TRA2B TRADD TRAF1 TRAF2 TRAF3 TRAF3IP2 TRAF4 TRAF5 TRAF6 TRAF7 TRAM2 TRAT1 TRIM16 TRIM24 TRIM25 TRIM28 TRIM29 TRIM3 TRIM37 TRIM38 TRIM5 TRIM63 TRIO TRIP10 TRIP6 TRPA1 TRPC3 TRPC4 TRPC4AP TRPC5 TRPM7 TRPS1 TRRAP TSG101 TSPAN4 TSPO TSSK6 TTC1 TUBA1B TUBGCP3 TWIST1 TXNRD1 TYROBP U2AF1 UBA1 UBA2 UBA7 UBD UBE2C UBE2D1 UBE2D2 UBE2D3 UBE2E1 UBE2E2 UBE2E3 UBE2K UBE2L3 UBE2V1 UBE2V2 UBE3A UBOX5 UBQLN4 UBR5 UBTF UBXN1 UCHL1 UCHL5 UFD1 UHRF1 ULBP1 UPF1 UPF2 UPF3B UQCRC1 USF1 USF2 USP18 USP6 USP6NL USP7 USP8 UXT VAMP2 VAMP3 VAMP7 VAMP8 VASP VAV2 VAV3 VCAM1 VCP VDR VEZF1 VGF VHL VIP VLDLR VPS11 VPS18 VTI1A VTI1B WARS1 WAS WASF2 WASL WBP11 WBP4 WDR77 WIPF2 WNT5A WNT7A WRN WT1 WWOX WWP1 WWP2 XBP1 XIAP XPA XPO1 XRCC4 XRN1 XRN2 XYLT2 YBX1 YBX3 YIPF3 YKT6 YME1L1 YTHDC1 YY1 ZAP70 ZBTB16 ZEB1 ZFPM2 ZFYVE9 ZHX1 ZMYM2 ZMYND11 ZMYND19 ZMYND8 ZNF148 ZNF202 ZNF217 ZNF346 ZNF384 ZNF423 ZNF473 ZNF638 ZNF74 ZNHIT3 ZRANB2 ZW10
Column: 1752-0509-3-36-S2.xls-original_dir_pp_vegso-Toplogical_scoring_of_genes
Caption: We used **2**  Additional file 2Topological scoring of genes. The set of differentially expressed genes in psoriasis was used as an input for the topological scoring algorithm. All nodes (3,652) from the shortest path network connecting the differentially expressed genes were assigned p-values  Click here for file

Genes (143): ABCA12 ALDH2 ALOX12B AMD1 ARG1 ARPC1B ARPC3 ARPC4 ATP5MC3 ATP6V1B2 BST2 CAP1 CCL2 CCL20 CD24 CD47 CDC42EP1 CKS2 CRABP2 CTRL DBI DNAJB6 DSC1 DSC2 DUSP14 ETHE1 FABP5 FARSA FGFBP1 FKBP1A FOXM1 GARS1 GFUS GGH GM2A GPX3 GSPT1 GSTA4 GSTP1 HDGF HLA-F HLA-G HNRNPA2B1 HSPA1A HSPA5 HSPA8 HYOU1 ID1 IFI16 IFI30 IFI44 IFIT1 IFIT3 IFNGR1 IL1RN IL4R IRF9 ISG15 ITM2B KYNU LAD1 LCN2 LDLR LILRB1 LY6D LYPD3 LYPLA1 MALL MAPKAPK3 MCM6 ME1 MIB1 MRPL3 MX1 MYC N4BP1 NDEL1 NFKB1 NMI NSF OAS1 OAS2 OASL P4HB PCLAF PDZK1IP1 PGAM1 PGAM4 PHLDA2 PLK2 PPP4C PPP4R1 PRSS1 PSMA2 PSMA3 PSMB10 PSMB2 PSMB5 PSMB6 PSMD11 PSMD2 PSMD8 PTS PYGL RER1 RSAD2 SAA1 SERBP1 SERPINB1 SERPINB2 SERPINB3 SERPINB7 SLC25A5 SLC39A6 SLC5A1 SLC7A5 SLURP1 SPINK5 SRPK1 SRSF9 SSBP1 STAT1 STAT3 SULT2B1 SYNCRIP TGM1 TGM3 TK1 TMED10 TRIM16 UBE2L3 UGT1A1 UGT1A10 UGT1A3 UGT1A4 UGT1A5 UGT1A6 UGT1A7 UGT1A8 UGT1A9 VAPA VCP ZWINT
Column: 1752-0509-3-36-S1.xls-suppl_1_new-Unnamed_1
Caption: this study, we used previously published data from a microarray study of psoriatic lesions [**1**]  Additional file 1List of differentially expressed genes in psoriasis. Two hundred sixty-six genes were identified as being differentially expressed in psoriasis by comparing gene expression of psoriatic and healthy skin (p < 0.05, t-test)  Click here for file

Paper: PMC2678983
